Paper: PMC8254466
Gene lists read by software from the paper's tables and supplementary files (Rummagene). Names were converted to human gene symbols, whatever the organism studied; row order is not kept.

Column: FNR-65-7526.nxml--Target; FNR-65-7526.nxml--Target_name
Caption: dock three active components of hesperetin, naringenin and nobiletin with five core targets respectively (**Table 3**)  Molecular docking of main active ingredients of chenpi and core targetsIL6MMP9AKT1TP53VEGFA
Genes (5): AKT1 IL6 MMP9 TP53 VEGFA
